Paper: PMC7551103
Source: Rummagene, which extracts columns of genes from supplementary tables. Genes are given as human symbols even where the study used another organism, and not in the table's order.

Column: jmir_v22i9e15916.nxml--Identifier
Caption: of participants. We assessed the selected studies’ quality based on the criteria listed in **Table 1**  Quality criteria for the included studiesC1C2C3C4C5C6C7
Genes (6): C6, C5, C3, C4A, C2, C7
